Gene lists read by software from the paper's tables and supplementary files (Rummagene). Names were converted to human gene symbols, whatever the organism studied; row order is not kept.

Genes (8): HERC6, PML, WARS1, UBA7, GBP4, PARP14, TAP1, EPSTI1
Column: Table_5.XLSX-M1-Detection_of_co-expressed_pathway_modules_associated_with_meat_quality_and_mineral_concentration_in_Nelore_cattle
Caption: module over-representation. We identified 323 genes targeted by 760 unique eQTLs (Table 1 and **Supplementary Table S5**)  Genes targeted by eQTLs for each selected module. Genes with MM ≥ 0.8 are highlighted in bold. Spreadsheet tabs are divided by module  Click here for additional data file

Genes (14): NAAA, AKNA, ITGB7, EVI2B, SELL, PIK3R5, SRGN, IL10RA, GIMAP7, DOCK2, CMTM7, THEMIS2, CCR2, LCP2
Column: Table_5.XLSX-M5-Gene_Symbol

Genes (20): PTGR1, THRSP, SLC16A13, STX12, PDE3B, NCS1, ELOVL5, MCCC1, LMO4, FASN, DGAT2, NNAT, ADM, EPHX2, MAOB, RNF125, ACER3, DOCK11, SLC16A7, ACER2
Column: Table_5.XLSX-M6-Gene_Symbol

Genes (75): DCAF12, SIRT6, CBX3, MYH11, ARHGAP25, EIF1AD, AQP3, DPH2, TRAF3IP2, EDN1, TSPAN9, PDIA5, ACSS1, HAPLN3, FGR, GJA5, ABHD3, ABCA3, FAM20A, PLA2G7, EPHA2, GSS, GIPC2, TIGD7, CDC42EP4, CD36, CD320, WDR4, B2M, BCAR1, ZBTB5, ACTB, ENTPD1, SLC66A3, ACSF2, ALG14, MFHAS1, BAX, PTPRCAP, CCL1, CADPS2, C1QTNF5, NIBAN2, FLNA, TAGLN, ECE2, ATOSB, MGAT1, SEMA3F, PACSIN2, SUSD2, TAX1BP3, MPDU1, RAB7B, TMEM14A, HS1BP3, SMAD6, SRXN1, PALMD, RAB15, ARPC3, PSEN2, CCDC102A, SNAPC1, IFITM3, NFATC4, PPM1D, PPM1F, PNPLA2, NDRG4, BMP2, PIM1, DIXDC1, SMAGP, ARHGAP27
Column: Table_5.XLSX-M7-Gene_Symbol

Genes (126): ASNS, PLEKHA4, PMM2, MKI67, ISLR, THBS4, TMEM98, MCM4, ORMDL2, CPQ, PRG4, TIAM1, GANAB, CTNS, F3, GPRC5B, C1QC, PHF19, NPTXR, IL33, SERPINB6, CC2D2A, TSPYL2, AP1S1, EXT2, ARSA, MLLT11, PLP1, MARVELD1, CYB5R5, CEP170B, P3H4, GDA, IFT27, UCHL1, POLA2, NSDHL, KIAA1755, PXYLP1, FEZ2, ARL10, PLVAP, NANP, RBP1, ARSB, DKK3, PI16, C3AR1, PREX1, PRSS23, ATG4C, ANXA1, PTGDS, FUT8, PLA2G4A, RGMB, SBSPON, CYP4B1, PPM1M, GNPNAT1, SLC2A3, DMPK, ST6GAL1, GDPGP1, NR2F1, SLC6A6, TGIF1, CAPRIN2, TTYH2, VMAC, TENM3, FMOD, HSD17B12, C1QTNF2, SRC, MFAP5, SIX2, CADM3, LOXL2, TNC, TUSC3, FRMD4B, PKMYT1, RCN2, CD5L, PSPH, ASPN, POSTN, SLC41A2, GPR137B, CA5B, CYB561, C1S, PI15, ADORA2B, LAPTM4A, THBS2, PLTP, KIT, NONO, LOXL3, XRCC4, GPNMB, LOXL4, TRERF1, PCDH18, POFUT1, PIP4K2A, TMEM181, EFEMP1, SFRP4, GLMP, ADCY3, UHRF1, MAMDC2, CHI3L1, CLDN1, SERPINB8, AEBP1, PTMS, GPR34, ETV4, CYP20A1, SLC2A1, ELN, PLAT
Column: Table_5.XLSX-M8-Gene_Symbol

Genes (9): PPP1R15A, FOSL2, CCN2, ID1, ATF3, JUN, JOSD1, CCN1, ZBTB48
Column: Table_5.XLSX-M9-Gene_Symbol

Genes (66): CNOT1, PCGF5, BRAF, RALGAPB, RYR3, FBXO28, PGAP1, DPH5, CDK12, HMGCS1, ZNF654, TMED6, AQR, RALGAPA2, SETX, DPY19L4, MAP3K9, ZNF432, INO80, STON2, AEBP2, ZNF407, RESF1, PREPL, SAAL1, PBRM1, PLAGL2, SETD1B, PDE3A, ZNF184, PGM2, RB1, PLEC, TECPR2, SP140L, CASZ1, NAPEPLD, ZFR, DGKH, AR, STX17, PDK1, STRN, ZSCAN20, UTP20, DSTYK, USP42, MTO1, ACVR2A, CBX5, RREB1, SPRTN, RLF, PUM2, MAP4K5, ZNF451, DHX36, MTF1, INPP4B, NEB, CDK13, TULP4, ST8SIA5, UBXN7, PLEKHA8, ZZEF1
Column: Table_5.XLSX-M17-Gene_Symbol

Genes (58): TNFSF10, IFIT3, TRIM21, HERC6, MLKL, SAMD9, GNGT2, IFIT5, IL15RA, PARP14, MOV10, IFI16, TAP1, PLAC8, IFI6, RSAD2, PARP9, IFI44L, IRF9, IRF1, SP110, NLRC5, SDS, GRAMD1C, EIF2AK2, PML, GBP5, TRIM56, EPSTI1, CMPK2, TAP2, PARP10, DTX3L, STXBP1, XRN2, RBM43, ZNFX1, SP140, PLSCR2, ADAR, XAF1, UBA7, NMI, IDO1, IFI27, WARS1, RTP4, MX1, CLEC2B, PARP12, IFIH1, HERC5, SLFN11, CASP7, IRF7, RIGI, LGALS9, GBP4
Column: Table_3.XLSX-M1-Detection_of_co-expressed_pathway_modules_associated_with_meat_quality_and_mineral_concentration_in_Nelore_cattle
Caption: The module membership values for all the genes for selected modules are given in **Supplementary Table S3**  Gene list and module membership for each selected module. Spreadsheet tabs are divided by module  Click here for additional data file

Genes (82): ARHGAP30, RASSF2, GNA15, SYK, PIK3CD, LCP1, PLD4, CD3E, PTPRE, LAIR1, UNC93B1, GIMAP8, NCKAP1L, CCR2, AIF1, FGD2, VAV1, WDFY4, PTPRJ, CSF2RB, FERMT3, KIF21B, FCGR3A, CTSH, WAS, CYBB, SAMHD1, GMIP, CD74, MPEG1, ARHGAP45, PSD4, SPI1, ITGB2, DOCK2, GIMAP7, ITGAM, CTSS, CYTH4, CLEC12A, SRGN, ARHGAP4, IL10RA, RAC2, LAPTM5, CYTIP, CORO1A, IL2RG, IPCEF1, ITGB7, BIN2, PTPRC, SPN, CD52, CMTM7, PRKCB, CD84, KCNA3, PIK3R5, ZAP70, SELL, IRF8, DOCK8, NAAA, CD53, LYZ, PTAFR, AKNA, THEMIS2, FNBP1, IKZF1, INPP5D, CCR1, LY9, IL2RB, TBC1D9, EVI2B, CIITA, UBD, LCP2, PTPN6, SHTN1
Column: Table_3.XLSX-M5-Gene_Symbol

Genes (185): ELOVL6, FZD1, SCD, PLIN1, RNF125, COX6A1, IL17D, PCK1, DHRS7, LRRC75A, DMRT2, SCAP, THEM4, PPP2R5A, ABHD6, ABCA10, EPHX2, FGFRL1, IGFBP4, PTCH2, SIK2, CILK1, PDE3B, DHCR24, ZDHHC2, GNG2, SLC16A13, SAMD12, ID4, CDS2, CLU, FABP4, APCDD1, SOD3, MCAM, LNP1, AGFG2, CARD11, C2CD2, KDSR, ARL6IP1, MAOB, MRAS, RAB11FIP1, ENPP5, ACACA, DOCK11, ADGRA2, CNTN1, ADCY5, ANKH, TMSB15B, PGD, PTGR1, PON2, OAF, SLC38A10, MTARC2, RBP4, NPC2, ADCYAP1R1, GNAI1, EPHX1, FGL1, G6PD, ME1, VWF, ATF5, MTURN, B3GALNT1, ENPP2, DEPP1, MCCC1, AIFM2, ADIRF, CKB, ACSS3, CTDSPL, NCS1, TENM4, WFS1, AGPAT2, APOE, NET1, ACER3, CYB5A, ECHDC1, MFNG, HSPA12A, SS18, TBC1D16, MTA3, SLC16A7, CRYBG1, HIF3A, NNAT, PPP1R1B, PDGFD, FAH, SQOR, CIDEC, C1QTNF7, SFRP5, PLA2G15, SERTM1, ORMDL3, RETSAT, MGST1, IMPDH1, ASL, STIMATE, HERPUD2, SLC16A2, BNIP3L, GPR63, ABHD11, PTK2B, TKT, ADAMTS16, TDRP, IGSF10, ACER2, LGALS3BP, NADK, CYP4V2, ACSS2, THRSP, SORD, CHP2, ACSM1, SLC1A5, CABLES1, SEMA3B, FASN, TALDO1, VAV3, HACD2, MBNL3, SACK1H, ADIPOQ, G0S2, CAMK1, ADM, EFNA5, PGAM1, TMEM254, FGF2, PC, AOX1, SPATA20, GPM6B, TBC1D2B, IDH1, MEIS2, NUPR1, SKAP1, PCK2, FBP1, SIRPA, TRABD2B, LIPE, ESYT1, DGAT2, PHLDA1, PDP2, NTRK2, ALDH1L2, SULT1A1, PLXNA4, SULF1, COL18A1, LMO4, TRARG1, CCDC3, PLIN4, ELOVL5, ITPK1, RTN3, STX12, SCRN1, SLC24A3, CIDEA, SMOC1, GGH, KAZN
Column: Table_3.XLSX-M6-Gene_Symbol

Genes (676): CDKN1C, PIGW, SELENON, NRROS, KCNAB1, BIVM, CD37, BZW1, HIC1, EIF4A1, JAM3, TMEM214, LYN, RDH11, SLC12A4, PACSIN2, SIRT6, EXT1, WDR62, CHST7, ATP1B3, TMEM115, SNAPC1, NIBAN2, ACTN1, CAVIN1, MEAF6, ARMC7, SGPL1, TPM4, CHRNA3, CSK, RAB7B, TRIB1, ANGPTL4, ZFP36L2, RAP1B, INKA2, GCHFR, CAVIN3, MYADM, GDI1, TRAFD1, BOK, ST3GAL4, MYH9, ADAM15, ACTL6A, ACSS1, CASP6, NREP, PLEKHO2, RNF145, CREB3L1, SLC25A5, MYL6, ELMO1, THSD1, TMEM237, SEC61A1, RAVER1, ZNF513, GJA5, STK17A, ACTR3, CRIM1, CARHSP1, TMSB4X, F2R, ARL1, DPH2, RILPL2, DUSP11, TP53I11, COX7A2, FAR2, CCND3, NDRG4, DOP1B, UAP1L1, SLC1A4, ATP6AP1, ACSF2, OSTF1, RFX2, CSRP2, ERP44, COL4A1, STAT6, TMEM14A, RAB5C, SEMA7A, ARHGEF40, RUNX1, PPP1R9B, NR2F2, ARHGAP23, S1PR2, HEBP2, DUSP10, AIF1L, POR, MFHAS1, B3GALT2, TMED9, ZNF329, ARMC5, NRM, MEX3D, ARPC3, SYBU, HK1, LAYN, KCTD10, NFKBIE, ACTA2, GNB1, PSMB8, CERS2, ZBTB43, RALA, CMTM6, CALR, HMG20B, ACVRL1, LRPAP1, B4GALT3, MYH10, SDCBP, YIPF5, LRRC8B, DTX1, CCDC85C, PRCP, TENT5B, DOK4, PPM1F, RFLNA, SULF2, TUBB2A, DSTN, TLNRD1, RAB8A, GNB5, SNIP1, ZBTB42, DNAJC14, TMEM132A, KDELR2, PIGU, HES2, PRKAR1B, MOGS, CYYR1, SPNS2, GNAI3, RBM15B, TRNP1, MANSC1, SWAP70, RHOB, BTG3, PDCD6, RNF135, CHP1, PYGL, PLOD1, SQLE, HIGD1B, PPP4R1, CD247, CBX3, PXDN, ASPHD2, COL4A2, TSHZ3, TRIB2, FADS3, FUT4, MGAT1, UMPS, TIGD7, CCL1, SHC1, FAM43A, FHL2, PI4K2A, ATOH8, FITM2, GSPT2, C7, HCLS1, IFNGR1, RSL1D1, SNX9, IRF2BP2, SLCO2A1, GLCE, RAB1A, SYDE1, PDIA5, FAM107A, TTC38, LPL, MEN1, HOXB2, PHC2, BANP, H3-3B, HSP90B1, SUSD2, TMED10, C1GALT1C1, ANO10, HSD3B7, WWTR1, GFOD2, FAIM, PGM5, CYGB, GPR27, MMD, SOCS2, CD320, PLA2G7, DCXR, CLIC2, ZSCAN2, HS1BP3, IFT57, MTA2, EDN1, PDIA3, PIM1, MANF, SERPINA5, RBPMS, CPXM1, TBC1D10A, DYNC1I2, PPP1R14A, SRSF9, LZTS2, CCDC102A, VWA1, SREBF2, PNP, SUV39H1, ADAM17, SERPINE2, PRKD1, CCL14, TAX1BP3, PRPS2, FES, RAB43, PDCD10, RAMP3, CAPN2, CPNE2, OSTM1, ZYX, RELA, AFAP1L1, TUBB2B, RGS16, CORO1B, ARHGDIA, CACNB3, TMEM97, HPCAL1, BMP6, NCAPH, XPO6, FARP1, MYLK, GRAMD1A, CHTF8, SERPINB1, PMEPA1, SNPH, PTPRCAP, CRIP2, WTIP, TUBB6, ARF6, MYL12B, PTK7, ABR, HMOX1, RAB11FIP5, EHD2, HEBP1, KIAA0040, BCAR1, RHOA, LRRC3B, SERINC1, LIMS1, PALM, HSPA5, KCNMB1, ERRFI1, SLC29A1, HMGCR, TFPI2, ARHGEF18, GIPC2, AMACR, TMEM165, TRAM1, TNFSF12, ECE1, POGLUT2, MDK, TINAGL1, RTL5, CDR2, LFNG, MYH11, ELOVL7, DRAM1, B4GALNT1, PALMD, FOXC1, INPP1, EVA1B, VEGFC, BMP2, TAGLN, GOLM1, ADGRE5, PDIA6, WDR1, TMEM268, APBB1, PNPLA2, SEMA5B, CRISPLD2, DCAF12, DYRK3, B2M, ARHGAP25, ABI3, SERPINH1, ACTG1, DIXDC1, PPM1D, SLC25A35, COLGALT1, PITPNM1, CAMK2N1, SLC16A11, MTFR1, STMN1, VASP, H2AX, APLN, C2CD2L, MIS12, STX5, RGL1, RHOC, RAP1GAP2, KLHL6, C1QTNF5, RARA, SMIM15, ZNF408, IER5L, MTMR2, MOCOS, VPS37B, ADIPOR2, DDX10, LPIN2, NPC1, ECE2, CHST11, TGFB1, CREBL2, TXNRD1, CYTH2, LDLR, APLP2, GADD45B, PLOD3, MYO1C, PGRMC1, POLDIP3, CSRP1, RAB11A, HYAL2, TGM2, CLPTM1L, CNKSR3, LYSMD2, SNW1, CAV1, ARHGEF2, FAM20C, MFGE8, JUP, SLC35A2, IL27RA, MAD2L1BP, YWHAZ, HAUS7, DPYSL2, NACAD, NME1, FSTL3, ARHGEF7, GAS6, IL4R, BCL10, TM9SF3, INAFM2, CMPK1, NFATC4, SRXN1, GNAI2, TSPAN15, PRELID1, LMO2, TLN1, TM9SF1, GAS2L1, CNN2, ABHD3, REEP4, EMP1, GGPS1, RARRES2, TSPAN9, FRMD8, EMILIN1, RIPK1, TNFRSF1A, RAB35, LMNA, OTUD5, TMEM178A, RAMP2, CYB5D1, ADAMTS7, SCD5, GSS, ZCCHC3, CTNNA1, HDGFL3, RCC2, FAM162B, CCL2, LIMS2, S100B, RPL3, CDC42EP4, TNIP2, IFITM3, TRAF3IP2, HNRNPA0, TGFB1I1, MRGPRF, SSR3, GRAP, KCNJ8, HHEX, TFE3, TRIM62, SEC23B, SH3BGRL2, RNF114, PRKRA, SAR1A, ENAH, ARHGAP27, AMIGO2, C5AR2, STAP2, YWHAB, AQP3, PGLS, ILDR2, HDAC1, IGFBP7, EIF1AD, PSEN1, CADPS2, TMEM200B, BMP2K, PPP1R13L, RELL1, MYO1D, TMSB10, ST3GAL5, PARVA, F2RL2, DTD1, ERICH1, BMP5, CAT, XBP1, SLC44A2, SPRY1, CAPZA1, S1PR1, BFAR, DHH, IL1RAP, MPDU1, STK24, TMED7, FAM20A, TPST2, SELP, OGFR, SYVN1, MGAT2, MOB3A, PLEKHO1, SEC62, NOL4L, CCDC134, ITGA5, GSR, ICOSLG, REM1, ATOSB, CD36, TMCC3, ZDHHC9, GPR146, CLEC3B, TMEM252, FAM241A, PRRX1, ZNF783, HRCT1, RPL22L1, GBE1, ABCA3, HAPLN3, ALG14, FBXO8, MYDGF, SMAD6, SMAGP, S1PR3, EFNB1, RAB27A, TMEM127, LTBR, CXCL16, ATP13A1, PPP1R18, RBPMS2, TCEA1, KHDRBS3, MSN, SPG21, SPATS2, NXPE3, HYOU1, RPH3AL, LRATD2, LCAT, PNMA1, ADRA1D, PTH1R, RAB15, BCL3, STX7, TMEM50A, GPAT3, FSCN1, BAX, KLF16, MEOX1, LBH, KIFC3, CAP1, EZR, TSPAN12, CHIC2, MMP28, UFM1, MAPRE1, GPN2, KNOP1, CD151, GNA12, RGS2, PGF, ST3GAL2, ACTB, NEK6, ADAMTSL2, PDK3, ACTG2, TXNDC11, PTPN9, SPSB4, MTAP, CDC42SE1, TMEM176A, RASL11A, CNN1, NTRK3, DEGS1, NOVA2, CTSV, CD46, SLC25A33, FAM177A1, ANGPT2, ENTPD1, ZFP36L1, SRSF3, GINS3, TGIF2, PIGT, MARCKSL1, CDH13, PPIA, IP6K1, ELOVL1, PELI1, ZBTB5, RASL12, WDR45B, SMIM3, LITAF, RND1, PSEN2, KLHL36, STOM, PYGB, WDR4, ICA1, ENG, HACL2, RNF41, PSMB9, MYL9, SEPTIN9, TRIM27, RBM22, SPTAN1, DNAJB11, ARF3, NXT2, ARF4, PTPRA, EPHA2, SEC61B, SLC66A3, TNFAIP1, B3GNT3, PRR13, HSD11B1, SOCS3, PALD1, FLNA, CRELD2, SEMA3F, FGR, CANX, CCDC112, GEM, ACTR2, TP53, GIPC3, SIPA1, MMP15, BCAT2
Column: Table_3.XLSX-M7-Gene_Symbol

Genes (1149): PI15, NAGA, MBLAC1, BMPER, KIAA1755, FRRS1L, CYBC1, GLTP, RNF13, OLFML1, GALNT15, C1QTNF1, DTX4, RUBCNL, PLCD1, MAGOHB, PROS1, FUCA1, SDK2, COL6A2, CKAP4, GPR34, FBLN1, ASNS, CEP78, RHBDD2, ASPN, SELENOP, ADD3, ITM2B, RNASE6, TWSG1, COPZ2, CTSC, ENOPH1, RNFT2, P2RX4, PCOLCE, RARG, VRK1, MID1, C1QTNF6, SERPINB6, LIMA1, LUM, SMO, PCDHA13, ENTPD2, NLGN2, TMCO4, CR2, FNDC4, CC2D2A, TOP2A, RRBP1, SPP1, GBA1, CDH3, C3AR1, TASP1, CDK14, ITGB5, ISLR, FAM117B, MFAP4, LOXL4, SLC35B3, PKD2, RAP2B, ACSL5, NES, BMP1, MAPK7, CRISPLD1, FAP, GM2A, GANAB, COL21A1, ACLY, DAB2, MCM4, SHMT1, RALGDS, PLTP, TMEM43, GRID1, MYH3, MDFIC, LTBP2, SLC29A3, VIPR2, PSAT1, CDO1, DKK2, IGF1, MED16, CPQ, DYNLT3, ANXA2, DHDDS, NTN1, C3, ZNF217, SLC2A1, ERMP1, TMEM209, CPA3, ZMPSTE24, PRRG1, A4GALT, ARPC5, NUCB1, IFT27, HTRA3, RASSF4, FBLN2, CFD, TNFAIP6, TLR2, LRRC1, ZNHIT6, SC5D, GLIS2, NIBAN1, GFPT2, ARHGEF26, CCDC82, SELPLG, MYMX, PM20D1, TUFT1, FZD8, SPOCK1, SBSPON, LURAP1, B4GALT6, PLAT, LRRC8D, FST, PBX3, MMP19, IGF2, UST, APOL3, WDR17, SMIM7, RGS19, CMTM3, YPEL1, FEZ2, GPRC5B, C1QC, PTGFRN, CHPF2, SERP1, PKIB, LTBP3, ZNF423, DTNB, POGLUT3, SMAD9, C4A, HVCN1, COL16A1, CIB1, TRPV2, PTGDS, GNS, GLT8D1, B4GALT4, GLI3, LRP1, LYVE1, GNPNAT1, IGFBP3, CENPO, CST3, ADH5, SERPINE1, ARRB1, ADCY7, MMP14, CTTN, TMEM192, FAM180A, FCGR2B, LMNB1, PAPSS1, BICC1, ACCS, ARHGAP24, SLC39A1, MAGED2, ARSK, SFXN3, ZBED8, DENND2B, LAPTM4A, ORC5, CHI3L1, SEMA4G, PDE1A, PAQR4, MXRA8, KHNYN, AHNAK2, ABI3BP, CX3CL1, AGTR1, COTL1, CD209, NPTXR, TSPO, RFTN2, HSD17B12, PSTPIP1, BCO2, FUT8, ITGA11, SSC5D, SERPING1, EMP3, PTMS, CCL21, DZIP1, SERTAD2, FKBP11, RASSF5, MARCKS, GPR137B, CBR3, SNX10, UBTD2, LTBP1, MATN2, PLXNC1, CD55, UCP2, PRAF2, RCN3, B3GNT9, CHSY1, PABIR2, LOXL1, TNFAIP8, CBX4, YWHAQ, SPP2, COL1A1, LIPA, ANTXR2, MRC2, HSDL1, GPNMB, PRELP, ASPA, GOLGA5, GAREM1, ARPC1B, PRRX2, MAGEF1, AFF3, GSN, FGFR1, ALOX5, CXCR4, TGFB2, NAGLU, PLAU, NANP, FKBP14, MAGED1, FAM171A1, SCPEP1, PDGFC, PIGS, SCARA3, BCAS1, PRG4, ZFYVE21, MAN1C1, AZIN1, PIGX, SEMA4C, RALGPS2, C1S, TGFBR2, HACD4, TM9SF2, PCSK6, GLT8D2, CTTNBP2, SGMS2, OTULINL, CD109, PYCR1, MFAP2, APP, RBP1, VGLL3, PMM2, PXYLP1, SERPINB8, SLC46A1, ANGPTL2, TMEM35A, POLA2, SNX2, FBXW8, NUCB2, ACO1, ATP10A, PAPSS2, COL8A1, NAB2, COL3A1, ACOT9, RCN2, POFUT3, CCDC50, IKBIP, PROCR, AGMO, TNFRSF1B, CALHM2, SLC38A6, IQGAP2, MUSK, ATP2A3, SIGMAR1, PFKP, PLA2R1, DBN1, MEDAG, HPGD, CNRIP1, CPNE8, BASP1, TTC27, RAB32, LSS, PTTG1IP, PTPN18, TENT5A, ANPEP, ELN, CTSZ, VNN2, PKMYT1, TAGAP, NCALD, THBS4, RP2, KIAA1614, MAP3K12, LHFPL6, KANK2, PACS1, TIMP1, CERK, MGP, MLLT11, CXCL12, OGG1, TRIOBP, SPSB1, ANXA8L1, SPRYD3, IRF2, RFFL, CYS1, MAN2A1, CYP20A1, SLC2A3, AIG1, C2, DAP, DPT, PODN, COMMD2, HEPH, VPS26A, RNASE4, CYP27A1, TPST1, GALK1, GAS1, SVBP, PCOLCE2, PABPC1, ATP6AP2, VKORC1, PLOD2, P3H1, FGL2, ST6GAL1, ECM1, PLAC9, GPR108, DACT2, RASGRP4, UHRF1, LAMB1, CAPRIN2, SNX18, FAM3C, ITGBL1, COL1A2, WDSUB1, CKAP2, TNS3, SIX2, ACAT2, MXRA5, DDR2, IL33, SPON2, EFHD2, CEP170B, PTGS1, CTSO, VPS26C, VIM, NIPAL2, SH3GL1, DSN1, HSD17B4, ORAI3, TAGLN2, CAMK1D, NOD1, COL5A1, LRP10, VAT1, SEPTIN5, FGD1, DCN, POSTN, CHPF, LOXL2, ARHGAP18, HNMT, PEA15, SFXN1, SEMA3C, PDGFRA, SLC35E3, CHST14, DDR1, HACD3, PEG10, GPSM1, POFUT1, PLA2G4A, PRKCSH, MYOC, LHFPL2, SRGAP3, JPT2, RBPJ, SLC22A17, CDON, DOK1, GALT, ERLIN1, NIPAL3, CYB5R5, GMNN, ADAMTS15, HFE, ISM1, AP3S1, PLPP5, CAAP1, MORC4, STARD3NL, MRC1, MANBA, COL6A1, METTL14, IGFBP6, SLC25A6, SRC, CD68, BTBD19, LURAP1L, CYB5R4, RCL1, CRTAP, LRRC17, QSOX1, KLF5, RACGAP1, POMK, STX11, MCM6, GLI2, DDX31, ALDH3A2, P3H2, TRERF1, ACTC1, TMEM45A, SHOX2, TNFAIP3, LGMN, FBN1, C5AR1, PRDM8, CDR2L, PTN, GRK6, MXD4, COL12A1, CFL1, CARMIL1, PIK3CG, ETV1, GXYLT2, POFUT2, PRSS23, ITIH5, IL17RC, RECK, RIN2, AASDHPPT, FAM117A, LAT2, ARPIN, PARD6G, MVP, PLEKHA2, PHGDH, IL13RA1, LXN, ANXA1, ADCY3, VPS41, WNT11, APOD, RGMB, CMKLR2, IFT122, ARHGAP20, PHETA2, EVC, FMOD, APBA1, WNT5A, SRBD1, RARRES1, EFHD1, DNM1, IFI30, ARSA, TRIM47, PLEKHA4, A2M, ENC1, ICAM1, PDLIM4, MBTPS1, PDGFRL, CEP112, HEXB, OGN, MARVELD1, ZFPM2, REXO5, VASN, SEMA4F, NOTCH2, PAQR6, SRI, FKBP10, PLXDC2, OLFML2A, PLP1, CCDC167, C1QB, DLK1, CDH11, DAPK1, FYN, BCL7C, BCHE, SLC36A4, FADS2, DNAJC25, RXFP2, GLMP, MAD2L1, CYB561, XG, SMOC2, THY1, LGALS3, NRK, KCND1, CTNNAL1, KDELR3, SELENOM, ARHGEF10, TMED3, CITED2, DMPK, TENM3, COL5A2, SETD4, FRMD4B, CD44, SH3BGRL3, BET1L, ZDHHC24, PREX1, QPCTL, LLGL1, CTSB, SCUBE2, CILP, SGSH, TMEM59, PPT1, CALU, FSTL1, CD99, PJA1, ETV5, EPB41L3, BET1, ADAMTSL3, SLC44A1, CHD5, NID1, SRGAP1, HGSNAT, TNFRSF21, ATRNL1, RPGR, RBKS, EDA, DACT1, DENND2A, TNXB, MAMDC2, P4HA1, GLB1, MXI1, CPLANE2, GJA1, AFAP1L2, AMOTL2, NFATC2, PLD3, SINHCAF, CGREF1, PID1, COPB2, ACKR3, SPARC, GPX8, IQSEC2, MBOAT7, TMEM231, RNASET2, MEST, PPIC, LRRN4CL, MBOAT1, ADAMTS2, NPAS2, THBD, THBS2, EXT2, CAB39L, C1QA, ADORA2B, RPGRIP1, FOLR2, TMEM53, AKAP12, CYB5R3, CD248, PPM1H, ARSB, SND1, SELENBP1, TXNDC5, TTYH2, VMAC, GPR153, CDC7, EFEMP2, SH3BP1, LVRN, SMARCA1, DDAH2, CDC25B, XRCC6, EEF1A1, NAALADL2, UGDH, ARMC10, P3H4, VEGFD, EMILIN2, WEE1, SGPP1, TSKU, VMP1, TSPYL2, PTGIS, SDK1, PPL, IP6K2, RCN1, ALDH1A3, COL14A1, RIC8A, ARRB2, GREM1, MEOX2, APLF, DPY19L1, SYT11, ARFGAP3, COLEC12, TIAM1, AQP1, TSPAN6, SLC35F6, TIPE3, HSPA2, PTMA, ABCG2, CD163, AXL, P2RY14, COL6A3, DKK3, ADAMTS17, THBS1, DRP2, TRIP6, CHMP4A, GPX7, SERPINF1, ANGPTL1, RGS1, TMEM17, TXNDC12, TMEM98, SHKBP1, PAM, PEF1, LRRC57, CFB, ARMCX2, CLMP, CTSA, MAP2K1, CCDC80, DNASE2, GPR173, APBB1IP, CCL16, LDB2, MFAP5, MSR1, LDLRAD4, GDPGP1, TMEM100, LEPROT, UNC119, CADM3, TGFBR3, VWA5A, KIAA1191, CSTB, ATP6V1H, EEIG1, ANXA4, GLIPR2, AK5, SUMF1, PPM1M, SLC39A7, CD14, HMGB2, SLC40A1, WIPF1, S100A10, IL16, DSE, ARMCX1, TNC, ATG4C, KBTBD11, GINS1, PDCD4, TGIF1, CFH, PRX, TMEM181, MXRA7, CFP, KCTD12, AACS, SIGLEC1, VSIG4, STING1, FAM114A1, SMPD1, PEPD, CXCL14, VHL, FMO5, MPZ, MMP2, SMIM14, LOX, CD5L, TMEM68, SESN3, TLR4, TLR5, CLTRN, OS9, FAM171B, SRPX2, CNPY4, NDRG1, SLC25A16, CD86, PARP16, TMEM86A, IL1R1, BGN, CA5B, NIPSNAP3A, OLFML2B, SGK3, SEPTIN6, DPYSL3, FN1, LASP1, TPCN1, P4HA2, NASP, AKR1A1, TUBG2, TPSB2, FXYD5, TMX1, COL5A3, ADGRD1, PHF19, KIT, SOX11, SH3BGRL, OGFRL1, PRKCD, FAM149A, AOC1, TGFBI, UCHL1, ITGB3, ARMCX6, FMNL1, SHISA3, ZNF521, LAMB2, RAB2B, RAB3IL1, S100A4, FIBIN, SCARA5, IRF5, OSBPL5, ETV4, FADS1, CD276, PLVAP, XRCC4, SOX4, MYF5, METRNL, RADIL, ACP5, OCIAD2, ARHGAP22, INSIG1, GPX3, PCDH7, JAZF1, SLC41A2, ADPGK, RPN2, S100A11, RAP1GDS1, ZNF512, CPXM2, DUSP6, MINDY4, EFEMP1, AP1S1, ARFIP2, ADAMTS5, MTHFD1L, OLFML3, F3, ZNF438, POLE4, AMPH, CIBAR1, BACE2, STK38, RBMS3, CTSK, CBS, DCLK1, CSF1, MON1B, TUBA1A, GAS7, PDIA4, SRD5A3, ZNF202, ARMC9, RSU1, FRMD6, ANGPT4, FGF7, ORMDL2, SYT9, SIX5, EPHX3, TMEM184C, DGKA, TMEM167B, ITGB4, ERGIC3, RHOU, IFT140, CNDP2, GALNT16, LTBP4, BOC, PXDC1, SUPT3H, CTNS, PPIB, MSMO1, GET1, NCAM1, MPZL1, NSDHL, MAN1A1, TSPYL5, LPCAT1, CSF1R, PLBD2, VCAN, DDAH1, ICAM3, EBF1, CEPT1, CLDN1, ARL10, FBLN5, MAL, PLEKHB1, MKI67, NDE1, FCER1G, TIMP2, CRIP1, CASP9, PCDH18, HSD17B11, RASD1, YAP1, PTPRF, GIPC1, NT5DC2, SLC9A9, MAP1A, FNDC1, QPCT, IL17RD, HHIPL1, EDEM2, GOLIM4, GPM6A, CBX6, SPTLC1, BBS9, NR2F1, ITPRIPL2, SFRP1, ALG11, ALDH9A1, NCR3LG1, GPC3, PFKL, CYP51A1, ZNF852, XYLT2, PTPRU, PLXDC1, THBS3, ARAP1, IDUA, SCARF2, EYA2, IL34, PIEZO2, TPPP3, PLEKHA5, PIK3IP1, TMEM184B, ELFN2, ANXA5, CYP4B1, FUCA2, ITGA10, HAUS2, RTKN, GALNS, VGLL4, ANG, CTSF, SRPX, LDAH, GUSB, NONO, SFRP4, MYD88, TRIL, FKBP7, CSTF1, EFS, AMPD2, PLPP3, CREG1, JDP2, GALNT2, TCTN2, GALNT4, PSPH, MARCHF8, TCEAL8, PMP22, GDPD5, PIP4K2A, PLAGL1, CAPG, MMP16, TRAM2, STT3A, SOX8, SLC39A11, LDLRAD3, C1R, SNX7, CHODL, TCF7L2, ARFIP1, NUMBL, NAGK, STAB1, NHSL1, STX2, ITM2C, TPPP, NCAPG, C1QTNF3, TUSC3, TTC7A, ZBTB9, SLC6A6, LPAR1, RAB34, RPS6KA1, CD9, GMFG, ABHD12, CERCAM, ECM2, LARP6, ZKSCAN4, EFCC1, CNN3, ID2, LAMA4, GRN, CPEB1, NT5E, CASP4, NCSTN, LOXL3, SHB, NCKAP5L, CLIC1, SGCE, PRMT2, BEX3, CPE, ABHD14A, TCEAL4, PI16, C1QTNF2, WWOX, CEP57, SCIN, MCM3, F13A1, CYBA, ERBB3, CSGALNACT1, HOPX, CLIP2, GDA, VIT, CHN2, TSEN34, AEBP1, ALG8, VCAM1, HRH1, ASAH1, ENDOD1, DBNL, OSR1, FLT3LG, ANKRD13A, CCL24, CYBRD1, ADD1, MAGEH1, OGFOD3, SLIT3, KERA, CAPN5, ARHGAP1, ALDH3B1, MICAL1, VAV2, MAN2B1
Column: Table_3.XLSX-M8-Gene_Symbol

Genes (69): ADAMTS4, CREB5, JUN, ID1, SLC20A1, ZBTB21, PLK3, OTUD1, IFRD1, CCN1, PTGS2, JUND, ID3, MIDN, NR4A2, PPP1R15A, FOS, ZFP36, EGR3, APOLD1, TRA2B, MCL1, DUSP1, KLF4, SPRY2, KLF2, SDE2, SIK1, IER5, CCN2, MYC, NFE2L2, TGFB3, NR4A1, TAMALIN, CIMIP2B, IQCN, JUNB, ATG101, ATF3, RYBP, DDIT3, JOSD1, IER2, BTG2, CSRNP1, SGK1, CSRNP2, TIPARP, RASGEF1B, RGCC, KLF6, FOSL2, SNAI2, SOX17, RND3, EGFL7, ARID5A, FOSB, NR4A3, EGR1, PPP1R10, TCIM, ZC3H12A, ZBTB48, COQ10B, ADAMTS1, MAPK1IP1L, ERF
Column: Table_3.XLSX-M9-Gene_Symbol

Genes (922): VPS53, ACVR2A, BTAF1, PDZD8, MED13, YIPF6, HCFC2, KATNBL1, TPP1, TRIM24, FBXO30, RELCH, HS2ST1, CBX5, AMOT, ZNF507, MIA3, ZNF75A, NCOA3, ITSN1, CEP85L, ANKRD11, SIKE1, KDM6B, PIAS1, ZNF462, MCM3AP, RTTN, DIS3, UFL1, USF3, FANCM, WDR82, DTWD2, AHNAK, SOBP, USP1, SETX, ZBTB11, PCM1, PAFAH1B2, DDX46, CKAP5, KMT2D, TTC17, FRYL, USP34, PIK3CA, UBE2W, CACNA2D1, SECISBP2L, GNAT2, ARNT, GOLGA3, LNPEP, PPP1R12A, ZNF248, ATXN1L, LIN54, ZNF496, POLR1A, SMARCC1, PUM1, ETNK1, TECPR2, NBR1, TUT7, KDM2A, PCYT1A, DYNC1LI2, YLPM1, KIAA1328, UTP20, TMEM170B, DNTTIP2, USP42, PRDM2, DCAF7, OPA3, CCDC186, PYGO1, NCK1, KIF2A, ANKHD1, AKAP9, PIKFYVE, PLEC, GPR161, CCSER2, ZNF281, DGKH, NHLRC2, PRKCE, RBM41, RC3H2, UVRAG, JMY, VPS13C, ZBTB41, TXLNA, NCOA6, BRAF, POU2F1, EXOC6B, MPHOSPH9, DCAF10, FAR1, RPRD2, PTPRM, FILIP1, ARL5B, KRIT1, ATRN, LCLAT1, FBXO42, CSTF2, AGGF1, CHD6, YEATS2, HMGCS1, EYA3, RSBN1, ATF6, UBA2, GABPA, MON2, ZNF24, SAP130, SNTB2, ZZEF1, MTMR10, CHD7, NPAT, NIP7, ARHGAP21, OGA, TNRC6C, FBXW2, RAB11FIP2, CELF2, PURB, ASTE1, WDFY3, SNX13, ZBTB40, SEL1L, ST8SIA5, SETBP1, ZNF606, BIRC6, ERCC4, RPP14, KIDINS220, MGAT4A, ZNF280D, ERBIN, ABHD13, SCAF8, ITCH, BDP1, TTC28, SAAL1, PHF20L1, AR, DCAF1, LRBA, GTF2I, PLEKHM3, ZBTB38, SPTY2D1, PCGF5, SEC24A, SRFBP1, TOGARAM1, CDK13, DMD, RIC1, RORA, JAK2, USP37, CHM, CEP350, SOCS4, RICTOR, STAG1, HIPK1, NFRKB, GBF1, ARID2, SMAD3, MAML1, ZNF793, RSF1, NAB1, GIT2, ZNF292, BPTF, ATP11B, ZMYM4, COPA, NUP98, ZFHX2, RAB22A, QSER1, ACACB, THADA, SGMS1, SLC35E2B, FBXO34, RAD54L2, BPNT2, ALS2, NR2C2, RALGAPA2, ZHX3, ITGAV, MIER3, PGAP1, EPC1, APPBP2, ASB1, CREBRF, SYNRG, KDM3B, TTLL4, AP1G1, RANBP6, AEBP2, TRRAP, FHIP2A, RYR3, ZNF644, ATF7IP, NUP42, SPAG9, ZNF317, HEATR5B, RNMT, FUBP1, ATXN1, RNF169, PHLPP2, PURA, CASZ1, SMCHD1, LMBRD2, TBL1XR1, PARP11, SHOC2, RNF111, GCN1, POLR2A, BRD10, GTF2E1, KIF13A, DLG1, AP4E1, CDC42BPA, EPG5, KRAS, ZFX, TRIP11, BMPR2, EMSY, ASH1L, RLIM, ZNF445, ANKIB1, SLK, RALGAPA1, FAM8A1, SON, RALGAPB, SPRTN, UBR1, PPP4R3B, ARFGEF2, MAP3K9, PDE3A, MAVS, AFF1, BLTP3A, TNKS, CCDC93, HERC1, GPR107, TCF20, KLF9, IKZF2, CAND1, CDC50A, SLC11A2, TET2, TAOK1, EIF4EBP2, ZCCHC14, ZNF565, CEP76, KMT2E, SYDE2, DOP1A, C2CD3, MYNN, SIX4, CDK12, FEM1B, TMTC3, UBN2, DENND4C, ZHX1, ATRX, GSTCD, CWC25, PTK2, GTPBP1, UBXN7, PALS1, SLC39A10, GON4L, MIB1, ZNF148, NAA25, FNIP1, BNIP2, SKIL, SYNE1, ACAP2, CREBBP, USP49, CREB1, WDR26, MAGI3, ZZZ3, ULK2, ZNF407, RNF214, GAN, TASOR2, PDK1, TNPO1, ZNF654, MKLN1, AFG2A, STAM, TMED6, UBE4A, PANX1, RSBN1L, PRKDC, BBX, LARP4B, PGM2, ZNF154, KLHL31, UHMK1, RESF1, SP140L, USP12, KAT6B, STXBP5, NACA, TAF2, PCNX1, MAP4K5, SUFU, ZNF207, NCOA2, GSK3B, TAB3, VPS13D, C1GALT1, FRMD4A, CLCN5, SIN3A, POGZ, CLPB, ATXN7, KLHL28, WASHC4, APPL1, ZSCAN20, FAM20B, STRN, SMG1, PCYOX1, MRTFB, PBRM1, BROX, ALMS1, KMT2B, NUP205, PLEKHA1, RBBP6, RABGEF1, LRRC58, NUP58, SRP72, PTPN14, PHF6, ARHGAP17, TNRC6A, CDC5L, PEAK1, NUP214, NF1, WIPF2, USP8, ATM, PDS5B, EAPP, IRAK3, GTF3C4, MMS22L, RFX5, TMEM131, TRIO, RBM12, YTHDC2, OSBPL11, GTF2A1, USP31, OXCT1, CNOT1, MAP3K7, CASP8AP2, ASCC3, TNRC6B, KIAA1958, PREX2, ANKFY1, KDM5A, USP53, UBR4, SUPT6H, ARID1A, WASHC5, TP53BP1, ZFHX3, NR3C2, EXOC5, GHR, PDCD6IP, HMCN2, ZBTB24, LIFR, TRIP12, NBAS, BTBD7, BMS1, GPALPP1, TMEM123, MSANTD4, RC3H1, PHF12, TANC2, TOR1AIP1, RIC8B, TTC3, STX17, RPS6KA3, CLTC, MTR, PDE4DIP, KMT2C, LRP6, PKN2, ELK4, SLX4IP, SYNJ1, PIAS2, KDM7A, SMAD2, AP5M1, ZNF432, SCRN3, PARG, POLR3B, AFG1L, RBL2, BLTP1, SETD2, SUZ12, DENND5B, TRPS1, MAP4, TLK1, CPSF7, SHPRH, EXOC8, SLF2, ZNF570, AHCTF1, PRRC2B, SETD1B, USPL1, GIGYF2, DCLRE1C, LATS1, ZC3H4, TMED5, BAZ2B, TSC1, PAPOLG, DSTYK, NBEA, PIK3C3, CENPC, TMEM168, NUP153, SBNO1, GOSR1, SETD5, HEATR5A, FBXO11, RB1, PRRC2A, MYO9A, GAPVD1, MARCHF7, MTF2, HERC4, SNRNP200, ARHGEF12, ZFHX4, ZCCHC10, XPR1, PSD3, TULP4, NFAT5, CERT1, MTRR, ZBTB16, DST, GNAQ, FCHO2, INO80, POGLUT1, SMCR8, ATOSA, IREB2, ZFYVE16, MBD5, PPP1R9A, IWS1, KANSL1L, PPFIBP1, UBR5, MIDEAS, INTS9, FAABTP, PTAR1, HOOK3, SELENOI, LIMD1, DNAL1, NKAP, DDX6, NEMF, NEB, IGF1R, ATP6V0A2, DNAJB14, RFX7, NR3C1, BAZ1B, GPATCH2L, ANKRD12, CDYL2, CEP128, SACS, WDR44, ARCN1, USP24, HMBOX1, LTN1, ZNF184, EP300, CENPI, DPY19L4, MAP3K20, MAP3K2, SPPL2A, TRAPPC8, INPP4B, RREB1, SPOPL, EDEM3, ZNF304, PHIP, PM20D2, ABL2, ABCC9, PRR14L, KCNN3, ARID4A, ATF7, HIPK2, CEP97, SENP6, KIF3A, TRIM2, RDX, EEA1, ASXL2, CLASP1, ATG2B, NIPBL, XPOT, RASAL2, OTUD7B, ZMYM2, PIK3C2A, TOP2B, ANKRD52, NUP160, MARF1, MTREX, CHD8, LARP4, MAN1A2, AMOTL1, TRPM7, UGGT1, SRPK1, ZNF879, CEP192, JADE1, TBC1D23, ZNF592, WASL, QKI, TAF8, EARS2, CHD9, CACUL1, HERC2, BOD1L1, TPR, TRAPPC10, NSD1, KANSL1, BCL2, PATJ, THAP2, STAG2, ZNF335, CHML, MAST4, ERC1, STXBP4, MED1, TASOR, BICRAL, UBE2H, DNAH12, WDR20, ITPRID2, MDM4, HOXA6, PPARGC1B, TNRC18, BCORL1, ACAD11, MACF1, MAP4K3, EML4, AAK1, DHX9, MED13L, TRIM33, NOL11, IARS1, TANC1, CGGBP1, KDM3A, ATP7A, STON2, KCTD3, ATP9A, ZFYVE26, KMT5B, AVL9, ZBTB6, ABCA5, ZNF609, ARHGAP5, SSH2, GOLGB1, APC, FAM120A, CHD4, PJA2, SEC16A, KIAA1549, ZEB1, RBM15, ABCC1, RAB3GAP2, FOXK1, PRKD3, GTF3C3, NCOA1, INSR, TMEM106B, PDS5A, JMJD1C, NDST1, NSD3, HECTD4, DMXL1, KAT6A, VPS13A, TCF12, SAMD4A, ZNF638, ATP2C1, PLAGL2, PHC3, KIAA1217, TEAD1, VPS13B, PRRC2C, EP400, PLEKHA8, ATXN2, IL6ST, SLC35D1, CBL, MTOR, AFF4, NAA16, TFIP11, ATP6V0A1, ZKSCAN1, RPTOR, SP1, KIN, MAP1S, RANBP2, ZC3H7B, TXLNG, SFT2D2, ETV3, ANKRD17, LIMCH1, LMO7, SEC23A, RNF38, FAM168A, PAK2, IBTK, COG5, HIVEP2, ARMC8, LARP1, SMAD5, MTF1, UTRN, HELZ, TMF1, POLH, BRWD3, APAF1, RABGAP1, ZDHHC17, TP53BP2, SCAF4, ZNF318, DCP1A, KDM6A, DHX36, AQR, BRWD1, GTPBP8, ZNF451, SLC35B4, KLHL24, HUWE1, RBM26, DYNC1H1, CPEB4, LYST, DIP2B, TNKS2, ACP2, RPS6KB1, USP9X, MGA, SNX33, EAF1, SP3, XRN1, ADAMTS20, KLF12, NUDT21, FBXO28, LCORL, HIVEP3, KCTD20, G3BP1, AREL1, GOLGA4, DPH5, PTPN11, FYTTD1, SPIRE1, NRIP1, BAZ2A, MBTPS2, GOLGA1, SAMD8, SMARCA2, IPMK, MDN1, CDC27, MORC3, REV3L, FAM135A, SELENOT, KMT2A, NAPEPLD, PHF20, BCLAF1, THUMPD1, PUM2, TTBK2, BAZ1A, NCKAP1, RNGTT, FBXO38, ITPR1, TACO1, LMAN1, RAB3GAP1, RLF, CCDC13, SENP7, OFD1, INO80D, RRP8, DICER1, CCNT1, RFX3, NR1D2, GCC2, ZEB2, PHF3, EIF4G3, ANK2, RO60, NBEAL1, NCOR1, CSGALNACT2, TCP11L2, GATAD2B, PLCB1, TTLL7, MTO1, RCOR1, WNK1, AKAP10, NFIA, CLOCK, SCAF11, FRY, DHX33, PREPL, SUDS3, ZFR, SART3, ERCC6L, TAF1, LRRK2, ATAD2B, CWC22, UBAP2L, XIAP, PPP6R3, MED23, ZMYND8, DNAJC13, IPO8, OTUD4, MEF2C, CHD1, FAM120C, RPE, ME2, ZNF623, BLTP2, LCOR, ZC3H11A, TTN, SPEN, PARP4, MYCBP2, SENP5, WDR47, DENND4A, FAM234B, AGPS, USP54, FAM199X, ZC3H13, ICE1, FKTN, CEP120, TMEM245, EPC2, ERN1, NARS1, SP4, THOC2, KLHL20, VIRMA, ZNF354C, PANK3, HCFC1, PPTC7, FOCAD, RBM27, SMC1A
Column: Table_3.XLSX-M17-Gene_Symbol

Paper: PMC6424907
